Paper: PMC8834941
Source: Rummagene, which extracts columns of genes from supplementary tables. Genes are given as human symbols even where the study used another organism, and not in the table's order.

Column: ijerph-19-01432.nxml--Caregivers_C
Caption: The demographic details of all participants are shown in Table 1. **Table 2**  Characteristics of the 10 caregiver participants and their relationship to the person living with dementiaC1C2C3C4C5C6C7C8C9C10
Genes (8): C2, C7, C5, C6, C3, C4A, C12orf57, C9
